Paper: PMC11340747
Source: Rummagene, which extracts columns of genes from supplementary tables. Genes are given as human symbols even where the study used another organism, and not in the table's order.

Column: KEPI_19_2392400.nxml-Table_1-Gene
Genes (30): ALKBH3 ALKBH5 CBLL1 CPSF6 ELAVL1 FMR1 FTO HNRNPA2B1 HNRNPC IGF2BP1 IGFBP1 IGFBP2 IGFBP3 LRPPRC METTL3 NUDT21 NXF1 PCIF1 RBM15 RBM15B RBMX WTAP XRN1 YTHDC1 YTHDC2 YTHDF1 YTHDF2 YTHDF3 ZC3H13 ZCCHC4

Column: KEPI_19_2392400.nxml-Table_2-Gene
Genes (7): ANK2 AQP2 C20orf204 CHODL GFRA4 GHRHR PCP2
